Paper: PMC9508437
Gene lists read by software from the paper's tables and supplementary files (Rummagene). Names were converted to human gene symbols, whatever the organism studied; row order is not kept.

Column: main.nxml--Analyte
Caption: Immunoassay precision as provided by the manufacturer. Granulocyte-macrophage colony-stimulating factor (GM-CSF), interferon gamma (INFγ), interleukin 2 (IL-2), IL-6, IL-7, IL-8, IL-15, IL-10, IL-18, tumour necrosis factor alpha (TNF-α), INFγ-induced protein 10 (IP-10), keratinocyte chemoattractant (KC-like) and Monocyte chemoattractant protein-1. CV: coefficient of variationGM-CSFIFNγIP-10KC-likeIL-2IL-6IL-7IL-8IL-10IL-15IL-18MCP-1TNFα
Genes (8): IL10, IL15, IL2, CXCL10, IL6, CCL2, IL18, IL7
